Paper: PMC10153428
Gene lists read by software from the paper's tables and supplementary files (Rummagene). Names were converted to human gene symbols, whatever the organism studied; row order is not kept.

Column: v1.xml-Table_1-Unnamed_1
Genes (73): SDCBP, XRCC6, LMCD1, PCNT, AKAP12, QARS1, DBN1, HSP90AA1, MYH14, NUMA1, PDCD11, PLEC, YWHAH, PHLDB1, ACSL4, SMCHD1, MCM2, MYH9, FLNA, PLXDC2, FAM120A, PRKAR2A, VIM, PREP, EDC4, RABAC1, PDIA6, PMVK, FKBP4, MAP1A, SMN1, CAD, HSPA8, CAMSAP1, HNRNPA2B1, MAP4, PALLD, RBM15B, RPL24, AHNAK, GFPT1, ANK3, ARCN1, FGD1, SQSTM1, THRAP3, DHX9, RPS6KC1, PABPC1, MTHFD1, HARS1, ACTN4, CLTC, HSP90B1, KSR1, MFN2, RPL3, WDR6, DYNC1H1, JPT1, XRN2, HMGA1, PRKD3, HDAC7, CTNND1, HSPA4L, LMNA, HSPE1, MIA3, HSPD1, RPL30, PFKFB2, DKC1

Column: v1.xml-Table_2-Unnamed_1
Genes (32): RPL3, STMN1, HSP90AA1, SNX2, PDCD11, YWHAH, DHX9, RPL18A, ALDH7A1, PABPC1, SDHA, RPL30, RUVBL2, PREP, MAP4K4, XRN2, PRKDC, DYNC1H1, ACTN4, DDX21, XRCC6, ALDOA, FKBP4, THRAP3, HSPA4, HSP90B1, UBA52, COPE, CAD, HSPD1, TPI1, HSPA8

Column: v1.xml-Table_3-Unnamed_1
Genes (22): VIM, RPL13, YWHAH, PABPC4, PRKDC, XRCC6, EIF4B, SFSWAP, DDX21, PREP, PSMD11, FAM50A, ST13, EIF5, MYEF2, PRPF8, PRKAR2A, EEF2, HNRNPM, FKBP4, NUMA1, PUF60
